Source: Rummagene, which extracts columns of genes from supplementary tables. Genes are given as human symbols even where the study used another organism, and not in the table's order.

Genes (5): CD74 CST3 FTH1 RPS2 IRF7
Column: 13059_2025_3866_MOESM1_ESM.pdf-8-Unnamed_3

Paper: PMC12636211
